Source: Rummagene, which extracts columns of genes from supplementary tables. Genes are given as human symbols even where the study used another organism, and not in the table's order.

Genes (376): PRODH, SLC7A10, RARRES2, ICAM2, SARAF, TENM1, PIPOX, CDA, AQP3, CRTAC1, PRDM16, CLDN3, UGT3A1, KCNQ2, FBLN7, ZNF703, PALM3, MLC1, SEMA3A, ZNF738, PNMA5, ENHO, HLA-DPB1, F2RL2, EMILIN1, FIBCD1, H3C15, NOS1, ITPKA, IRX6, BIRC3, TMEM132E, ISLR, SBSN, WNT5B, NPPB, TFPI2, GABRD, SLC1A6, PLEKHA7, CTAG2, DBX2, CTCFL, STAC2, ADCY5, PRSS33, TMC5, PCDHB6, B3GAT1, COL4A3, LYPD5, NRCAM, PSG4, SERPINB7, UMODL1, VWA5B2, TENM4, HSD11B2, NCAN, NALF2, ONECUT3, CDH23, DRC9, HEPHL1, SELENBP1, KRT14, NLRP2, ABCC8, FGD5, SYTL1, PLAC8, RGPD1, CCBE1, BCR, RND2, TFF2, ZNF740, CDKN2B, RFPL4AL1, BPIFB4, RRAD, TAFA5, DMBX1, UNC80, SLIT3, GUCY1A2, UPB1, RAG1, SIGLEC15, BEAN1, CACNA2D2, PHLDA1, FRG2, TOX, PLEKHG4B, ZNF718, PRR33, MAGEA2, CXCL8, GPNMB, ZDHHC22, CHGB, SCARA3, KNDC1, SHOC1, CXCL5, ARHGAP36, KCNF1, CD8A, RASGEF1A, DISP2, SAA4, TNFRSF14, C4BPB, DRAXIN, KIF13B, SOSTDC1, MLPH, TMEM238, COL1A2, OLFM1, ZNF117, DPPA2, ADD2, GAGE13, MAGEB4, H2AC19, ICAM1, BHLHA15, ZNF300, AP3B2, LIN28A, CNNM1, SSX1, NEFM, NXF2, POTEC, PTPRD, PADI3, ZNF597, CCL5, IGFBP6, ECM1, TNFAIP6, ADAMTS1, KIF26B, ATP6V0A1, NELL1, TNNT2, TNFRSF8, KCNK10, FRMPD4, MAGEC2, MARCO, ZNF431, PAGE1, HLF, PDZD4, MEIKIN, RNASE1, ENOSF1, TCP11X2, CCN4, COLEC12, DOK7, TBC1D10C, UNC5C, H3C1, HMX3, SPANXB1, PCDHGA2, VCX3A, NEFL, VCX3B, NOD2, PTK2B, NOS3, RASAL1, PADI4, KRT3, PCDHGA7, TCL1A, CCDC92B, HRH2, TPPP, CHST15, EGFL7, MXRA8, MYCN, ADGRL3, DMKN, SHISA2, B4GALNT2, ALX4, LINGO1, PPP2R3B, CRYBA4, SPX, IL17D, MX2, UNC5A, NKX2-8, PNPLA7, PLXNC1, KRT16, DNAJC18, PEAR1, CLEC2L, ATP1A2, CRYBB1, DNAH3, KLHDC7A, ITGB4, ANGPT1, JAG1, ATOH8, KRT71, SLC8A2, PLK5, MYL2, RIPK4, WDR72, TKTL1, HEYL, NTNG2, CPED1, CCL2, GATA5, CKMT1A, TNF, RBFOX3, KCNJ4, HFE, ADAMTSL1, PLA2G4C, CNN1, RHOXF2, HAS2, ZNF114, TRIML2, DYNC1I1, XAGE2, GPR55, CTAG1A, MEFV, KLHL30, ZFP82, CYS1, RSAD2, SYNGR4, SLC7A8, USH1G, CRACDL, DYSF, RIPOR2, VSTM2B, ADAMTS14, GLUL, ZNF100, ZNF716, GALNT9, HLA-DPA1, PAGE2B, SHISA9, PXMP4, BEGAIN, TUBA3E, KLK14, TTYH1, NKD1, CREG2, CKMT1B, GNAQ, IQGAP2, BASP1, CUX2, HS3ST6, HEPH, HAPLN2, NOTUM, SOX2, TRARG1, DRD2, IRX4, H1-2, KANK4, CLDN1, KRT75, ESYT3, LHX2, MRGPRF, CRLF1, INS-IGF2, GAGE2A, FKBP5, EBF4, P2RY2, OR51B5, ITGA8, KRT6C, MMP9, UNC5D, GSG1L, TEX13C, EMID1, ADAMTS20, ULK2, TMEM151B, GLB1L3, DLL1, COL28A1, ACAN, SSTR5, KCNC1, SLN, FAM20C, H2BC21, LIPG, EFCC1, ARHGEF37, RSPO1, SLC36A2, ZNF454, TEK, RAB11FIP4, HSD17B3, PLXNA4, CHST8, CCL24, SPAG17, RGPD2, FZD10, POLR3G, HMGCS2, SLC14A1, IL21R, SSX2, TMEM179, ADSS1, PHETA2, SLC25A48, GTSF1, SH2D4B, RHO, GALM, ZNF91, TMEM132D, PARM1, FOXF2, SAA1, RNASE10, MAG, TCN1, CARNS1, PRLR, CXCL14, F2R, PI3, SHISA6, AURKC, ADGRB1, DNAH9, TCERG1L, SNCG, EMX1, IGFN1, ZNF469, ZMYND15, MAP1A, MS4A15, LUM, LCK, PAX2, TM4SF18, MMP7, ANXA10
Column: gkz584_supplemental_file.xlsx-log2fold_2_-2_p_0_0001_lhy-去冗余-Supplementary_Table_S1_Differentially_expressed_genes_after_TERC_overexpression
Caption: that 431 genes were up- or downregulated with log2-fold change ≥2 or ≤–2, respectively (**Supplementary Table S1**)  Click here for additional data file

Genes (30): CIZ1, CHD3, CNOT2, LCN15, CERCAM, LIN37, DUSP21, ASTL, USP16, CEP63, RAD17, ALG3, SLC26A1, UNC5A, ALPL, APOM, EML3, MSL1, PYGO2, CCR3, TPRG1L, SNAI1, GBA2, ACTR8, TMEM139, RRAGA, RPH3A, MTERF2, SCRN1, TYROBP
Column: gkz584.nxml--Gene_Name
Caption: The ds-promoter segments of LIN37, TPRG**1**  Promoters containing potential TERC binding siteALPLLIN37DUSP21MSL1SLC26A1TPRG1LTYROBPRRAGACIZ1CNOT2RPH3ACHD3USP16RAD17CCR3GBA2CERCAMPYGO2CEP63LCN15MTERFD3ACTR8SCRN1EML3ASTLSNAI1ALG3UNC5AAPOMTMEM139

Paper: PMC6735767
